Paper: PMC8264789
Source: Rummagene, which extracts columns of genes from supplementary tables. Genes are given as human symbols even where the study used another organism, and not in the table's order.

Column: Table_3.DOCX-0-Name
Caption: primers were designed and synthesized by Sangon Biotech (Shanghai, China), and are listed in **Supplementary Table 3**  Sequences of the qRT-PCR primers used in this study  Click here for additional data file
Genes (20): FAM3C GBP2 PSPN FIGNL2 FGFRL1 GDF9 CD274 RFXAP PSMB8 IL32 BIRC5 DKK1 CKLF S100A11 SLC22A17 CRABP2 SDC4 EREG CXCL11 GAPDH

Column: Table_2.DOCX-0-Gene_symbol
Caption: (3) did not receive any preoperative adjuvant therapy. The clinicopathological variables are listed in **Supplementary Table 2**  The risk score formula of immune-related 18-gene signature  Click here for additional data file
Genes (18): CRABP2 SDC4 FAM3C FGFRL1 PSMB8 CKLF CXCL11 FIGNL2 SLC22A17 S100A11 PSPN DKK1 EREG GBP2 RFXAP IL32 BIRC5 GDF9

Column: Table_4.DOCX-0-Gene_name
Caption: fold change | > 1. The gemcitabine resistance related gene set was shown in **Supplementary Table 4**  The DEGs between the gemcitabine resistance population and main tumor cell population in GSE36563 dataset  Click here for additional data file
Genes (444): ACAP1 CHST10 CNOT3 ARIH2 CHPF IRX4 STK35 DBX2 RSRC2 SH2B1 PRKCA CCDC39 VTN UGT3A2 ZNF569 DNAJA4 CHD5 SSTR4 RNF144A PACSIN1 MEOX1 PHACTR3 LMO1 GPM6A CFC1 ITIH6 OSBPL7 GDNF FAM184A TNS2 RNF157 ABCG2 IZUMO4 GRAMD1A ENDOV PIK3R1 SYN2 DPYSL5 INTS8 ARID1A PRR30 PIK3IP1 NAA15 AFDN PANX1 MMD2 FRMD8 IPO7 SUV39H1 LEMD3 BMP15 SYTL5 CNOT4 PLK4 TRIB2 MYCBP2 NRN1 PPAN OR5T2 FAM194C PCBP4 CCNJ XPOT CDC73 HS3ST3B1 ZBTB10 TBX21 DNM1 MPO KLF9 AMPD1 RBBP6 MASP2 MEGF11 ADGRB2 KLF12 GMPS ZMYM2 CUEDC1 CHRM2 AHDC1 OR4D2 SORBS1 SRGAP3 NOAZFP IRF2BP1 RFC1 SPINDOC EML2 TPP2 CIMIP2B SMTN ADRA2B ZNF280D MPDZ PTCRA ARL4D JAM2 CNNM1 BRAF ABHD2 SKI KCNC1 KCNH2 KAT2B NIPBL SERPINC1 ZBTB33 IP6K1 GRK5 ROBO4 CHSY3 PCGF1 THOC1 SGCD TAC1 DSCAM ZBTB41 PCDHGA9 FPR3 BOC ADGRL4 GNAZ PDE7A EPC2 BRIX1 SETBP1 ZNF592 KDM5B TENM2 TRIM46 CD300LG PRKCQ FGF10 DCP2 SOBP TNRC6C AXIN1 GDF10 CD300E NFX1 MYH7 BCOR SENP5 PHYHIPL ACAP3 RASA1 MSS51 FLNC SGK1 DTNB RBBP5 MAPK8 RPS6KA3 LDB2 PCDHGC4 OR2T8 GMFB POU5F1B BMP3 MED26 BACH2 HAS1 ARID4B SERPINA9 ZFPM2 IWS1 NYAP1 SLC22A9 FAM222B TECTB GRAP AKIRIN2 LEF1 ZPBP RNF2 TBX3 OTOS CERS4 SPEM2 FZD4 CHD7 LCE3C AFF4 LRRC73 KLHDC1 MEOX2 FAM107A MAP2K4 RSF1 ARFGEF1 TIE1 SIX6 GATA1 TEX30 ANO2 HHATL HTR5A C19orf67 ZC3H14 SERPINA12 NEFH ARL5B ETS1 PGLYRP1 MEX3B RNF19A SMURF2 TAF8 DGAT1 GFRA1 ATP1A2 OR4N4 YPEL4 GJC1 ABCA9 ZZZ3 CITED4 IFNA5 BPHL RBPMS NSMF SLC4A9 CHIC2 DCAF10 SNRNP48 ISY1 DSG4 OR2M2 FBXL22 PRRC2C CTLA4 PTBP2 UNC45B HOXD9 KCNV2 KRTAP4-6 ITGB3 EPN2 SHANK3 ANGPTL8 GPR18 ADAMTS9 LRFN5 ETNPPL RNMT TAF5L PMS2 KRTAP4-8 ATOSA IFRD1 CDK17 SOCS2 KDM6A DEFB129 CTDSPL2 MRGPRD DNAJB4 NPFFR2 RNF146 SOX5 AKAP3 ROCK1 PRR12 KMT2E NLK CPXM1 HBE1 MLLT3 PPM1J SEMA3F PRRC2A NSG1 HOXB1 DCD MPP7 FSCN1 RCAN2 PHRF1 DMC1 PTPRT PGLYRP2 CSNK1G3 SEMA6A SPSB1 FZD5 MIXL1 PPP5C CPNE8 USP42 POLR2M PRPF19 NLRC3 INO80 VPS36 DGKA SLC10A4 BRD1 RNF111 GPR88 SMARCAD1 SEMA5B TH DTNA NOLC1 NAV3 PAFAH1B1 RUNX2 SFT2D2 DCN SEMA6D CSNK2A2 NDST4 TTC5 PHF2 HAP1 MLLT10 WIPF3 MOV10 POLR2K CHRNG TLE6 NKRF BCL6B B4GALNT1 SPTB CHD1 HERC4 CARMIL2 SRSF6 MARK1 SHISA2 UTP4 CLPX BRMS1L SYNE3 KLHDC2 AKAP9 CNOT12 FGF5 TSC22D2 HNRNPUL2 LY6H CSPG5 NMD3 DNAH10 ENAH CLCN2 SCAI HMX1 TP53BP1 STIM2 KLK14 ZNF585A KCNQ4 ARRDC3 UBL4A OR51Q1 ZSWIM6 CWC15 PDS5B SLC46A2 TEX28 DDR2 MED13 C1QL3 NOCT E2F3 IGIP SIGLEC12 CCDC71L CLK2 PLEKHA2 KLHL29 SSBP2 CAMSAP2 UBR1 MAGI3 REV3L EPHA10 UBTF ARK2N OR11G2 PPP1R13B SCN4B TAF1B PKD2L2 LIPI SPATA19 DEFA4 PARP8 OSR1 SRPK3 SIAH1 TAF1L TAF4B TLK2 AGFG1 CCNT2 POU6F2 VPS54 KIN SHB PRPF3 BCL6 CMKLR2 RAI1 SPO11 SPTBN1 APPBP2 SLC25A23 PCGF3 SEMA4C TGFB1 SOHLH1 INMT NR2F6 TRIM9 SMAD2 UBFD1 LILRA4 WDR12 BMAL1 FBLN7 DPEP1 YLPM1 PPP2R2D IL17A CRYAB ZNF625 KCNJ8 UBXN11 SAMD3 GUF1 SMC6 F7 ZBTB16 SVEP1 KIF2A WDR83 ELMOD1 API5 PKNOX2 ANKRD28

Column: Table_5.docx-0-Gene_name
Caption: significantly attenuated genes of this gene set in high score group (Figure 7B and **Supplementary Table 5**)  The gene name of each row from the heatmap in Figure 7B  Click here for additional data file
Genes (193): DTNA NPFFR2 EPC2 PDS5B NLK MEOX2 SORBS1 MLLT10 PCDHGC4 PKNOX2 HTR5A BRD1 KLHDC2 SMAD2 TLK2 SLC10A4 NLRC3 GPR18 BPHL RNF157 FAM184A GNAZ KLHDC1 F7 OR2T8 ZNF280D BACH2 KLF12 GPR88 FBXL22 AMPD1 PKD2L2 ARID1A GATA1 LRFN5 CFC1 PTBP2 ROBO4 CNOT4 SEMA5B SGCD MED26 CSPG5 CHD5 FBLN7 STIM2 PTPRT PHF2 MARK1 CERS4 ARK2N PGLYRP2 SAMD3 KCNH2 ENDOV PHYHIPL MEOX1 ABCA9 SSBP2 MLLT3 REV3L ACAP1 CHST10 SEMA6D MYCBP2 GFRA1 ABCG2 NAV3 ZNF625 LY6H ELMOD1 TTC5 BCOR SMTN IRF2BP1 ITIH6 THOC1 LILRA4 OSR1 ARIH2 CCDC39 FGF10 MRGPRD HAS1 ZNF585A TLE6 FAM194C SMARCAD1 SOX5 UNC45B RCAN2 RAI1 CHRM2 IP6K1 MPDZ SETBP1 PACSIN1 KAT2B SPTB PRKCQ SLC22A9 WIPF3 GRAP ZNF569 KLF9 SRSF6 SHANK3 SERPINA12 SRGAP3 NEFH BRMS1L NRN1 RBBP6 IGIP INMT MMD2 LIPI GRK5 BMP3 TIE1 TAC1 SIX6 BCL6B FZD4 HAP1 B4GALNT1 SCAI KLHL29 ACAP3 ATP1A2 ZC3H14 WDR83 YLPM1 CRYAB IZUMO4 TP53BP1 SH2B1 KCNJ8 JAM2 DNM1 LDB2 UBXN11 SYN2 TBX21 BOC DPYSL5 NDST4 SOCS2 ZPBP MASP2 USP42 CTLA4 FAM107A POU6F2 SCN4B HS3ST3B1 KCNC1 PPAN SEMA6A MEX3B AKAP3 HHATL PGLYRP1 LMO1 GJC1 TRIM9 ZBTB16 TNRC6C EPHA10 APPBP2 PMS2 PIK3R1 AKAP9 PAFAH1B1 BMAL1 SSTR4 SOBP TRIM46 ZZZ3 CDK17 CD300LG ANO2 YPEL4 GPM6A CHD7 MAP2K4 VTN CIMIP2B ZBTB10 BRAF HOXD9 SNRNP48 TBX3
